Paper: PMC3136392
Source: Rummagene, which extracts columns of genes from supplementary tables. Genes are given as human symbols even where the study used another organism, and not in the table's order.

Column: v1.xml-Table_1-Gene_symbol
Genes (14): F10, F11, F13A1, F13B, F2, F3, F5, F7, F8, F9, FGA, FGB, FGG, VWF

Column: v1.xml-Table_2-Gene_symbol
Genes (6): F12, KLKB1, KNG1, PLAT, PLAU, PLG

Column: v1.xml-Table_3-Gene_symbol
Genes (25): ADAMTS13, CPB2, HABP2, HRG, PROC, PROCR, PROS1, PROZ, SERPINA1, SERPINA10, SERPINA5, SERPINC1, SERPIND1, SERPINE1, SERPINF2, SERPING1, SPINT2, TFPI, TFPI2, THBD, THBS1, THBS2, THBS3, THBS4, VTN

Column: v1.xml-Table_4-Gene_symbol
Genes (14): AP3B1, BLOC1S3, DTNBP1, GNA13, GNAS, HPS1, HPS3, HPS4, HPS5, HPS6, PLA2G4A, PTGS1, RAP1B, TPH1

Column: v1.xml-Table_5-Gene_symbol
Genes (19): AXL, CD36, CD40, F2R, FERMT3, GP1BA, GP1BB, GP5, GP6, GP9, ITGA2B, ITGB3, P2RX1, P2RY1, P2RY12, PTAFR, PTGIR, SELP, TBXA2R

Column: v1.xml-Table_6-Gene_symbol
Genes (5): CD59, CYCS, MASTL, WAS, WASF2

Column: v1.xml-Table_7-Gene_symbol
Genes (11): CBS, CYP2A6, CYP2C9, ENTPD1, GGCX, MTHFR, NNMT, PIGM, PLA2G7, SULT1E1, VKORC1

Column: v1.xml-Table_8-Gene_symbol
Genes (14): ADIPOQ, CTSG, EPB41L2, ESR1, F2RL1, F2RL2, F2RL3, GAS6, IL4, LMAN1, LPA, LRP1, MBL2, MCFD2
